Gene lists read by software from the paper's tables and supplementary files (Rummagene). Names were converted to human gene symbols, whatever the organism studied; row order is not kept.

Genes (75): ACTL10 ANO8 ARHGEF39 ATAD3C BLCAP CCDC6 CDK4 CERS6 CFH CHML CHMP4A CLPB CMBL CNPY4 DHRS13 ELF1 ERG28 FCHSD2 GMEB1 GOLGA7B H3-5 HDHD3 IL32 ITGB1BP1 KIAA0408 KIAA1958 KRT1 LRFN2 LRP11 MAF MAP1LC3B2 MAP4 MCRIP1 MLXIP MTX1 MVD NDFIP2 NECTIN3 NFATC3 NFKBIA NPEPL1 PCDHGC3 PECR PELI1 PHF19 PI4KA PIGU PIP5K1B PJA2 PLEKHM2 PLPP3 PMVK RAD51C RDH16 RETREG3 SELENOW SERGEF SERPINF1 SNRPC SOCS3 STK17B STX8 TCF4 TESK2 THAP3 TMED7 TRIM2 TTLL1 UGP2 USP6NL WASHC2C ZFAT ZNF233 ZNF32 ZNF780B
Column: v1.xml-Table_1-Gene_Symbol

Paper: PMC5520794
